Paper: PMC9822106 (part 147 of 178)
Source: Rummagene, which extracts columns of genes from supplementary tables. Genes are given as human symbols even where the study used another organism, and not in the table's order.

Column: pcbi.1010761.s009.xlsx-Fib_GEMs-V1297
Genes (16): KIAA0586, N4BP2, ZNF484, NRAS, HBB, NATD1, SLC9A8, S1PR5, CEP57, CLOCK, SNX18, KAT6B, ADTRP, PCYT2, TET3, ASF1A

Column: pcbi.1010761.s009.xlsx-Fib_GEMs-V1298
Genes (14): TPCN1, CXCR6, IRF9, ZNF84, SOX9, NECAP1, PLAG1, WDR73, PDPR, RBM48, POU5F2, FOXK2, ABCB4, HAUS2

Column: pcbi.1010761.s009.xlsx-Fib_GEMs-V1299
Genes (16): RERE, SH2B3, ZNF148, TRIM21, BCKDHA, DENND6A, GM2A, RNASEL, NATD1, MARK2, CACNB1, CISH, LILRB3, RALGDS, ACAP3, GAPVD1

Column: pcbi.1010761.s009.xlsx-Fib_GEMs-V1300
Genes (16): BIRC3, SERAC1, SARM1, RELT, NATD1, ZNF44, NUP107, CHI3L1, SYMPK, RCN3, METTL22, HELB, RAMP3, TLR7, TUBB2A, ITGA5

Column: pcbi.1010761.s009.xlsx-Fib_GEMs-V1301
Genes (18): CCL20, S100A7, MTMR4, IRAK1, NPW, ZBTB26, MTG1, TTC13, TAF8, CLMB, CWF19L2, FURIN, ZNF10, TRMO, ZNF688, CRIM1, TDRD3, TRMT1

Column: pcbi.1010761.s009.xlsx-Fib_GEMs-V1302
Genes (17): ATXN7L3B, ARMC7, TAS2R4, TMEM86B, CYYR1, SIPA1L1, AP3M1, ORMDL3, RFTN1, SUPT20H, TDRD9, TANGO2, WDR83, PSME4, ZC3H6, NCBP3, POMC

Column: pcbi.1010761.s009.xlsx-Fib_GEMs-V1303
Genes (18): DUSP23, CPSF2, ZBTB39, BCL11A, SLC36A4, NOMO3, GRIPAP1, TNRC6A, IRF2BP2, GSE1, SERINC5, STIM2, LIPE, CLDN3, SAMD4B, KIF2A, MYL2, ZNF562

Column: pcbi.1010761.s009.xlsx-Fib_GEMs-V1304
Genes (16): EPHA4, FCGR2A, HIVEP2, ZBTB49, STRIP1, PLCL1, NEU3, ZNF254, KLC1, KANSL2, KLF7, DCAF5, TTC32, GABPA, STAT4, SMG7

Column: pcbi.1010761.s009.xlsx-Fib_GEMs-V1305
Genes (17): NCKAP5L, ZNF74, BKGD, HAUS2, RBM41, DLG1, S100P, DENND11, TK2, PBX2, RAD54L2, CSF2RB, POLR2A, ZNF682, ZCCHC8, GSK3B, RABL2B

Column: pcbi.1010761.s009.xlsx-Fib_GEMs-V1306
Genes (18): ZC2HC1C, MYL9, H2AC8, N4BP1, LTA4H, YTHDF3, PDE12, NGDN, RENBP, HTT, KLHL36, RPS6KB1, FBXO9, POSTN, CDK12, TAS2R14, YOD1, SRD5A3

Column: pcbi.1010761.s009.xlsx-Fib_GEMs-V1307
Genes (16): LMTK3, CSF1, C17orf67, TMEM33, EFR3A, VPS41, ZNF830, EDEM3, STXBP4, ST3GAL2, ZCCHC2, ZNF136, HERC2, PLEK, KLK6, PIBF1

Column: pcbi.1010761.s009.xlsx-Fib_GEMs-V1308
Genes (15): ZNF256, EMILIN2, XIAP, NFIL3, AP4E1, FOXO1, HAUS2, GSE1, CNPPD1, SLC7A6OS, CYP2R1, ZNF595, DUSP18, TRANK1, GPRIN3

Column: pcbi.1010761.s009.xlsx-Fib_GEMs-V1309
Genes (18): RAMP2, ABCD2, PSCA, SUN1, FBXO41, IFIT5, SRGAP2B, PHACTR1, LRBA, SMG6, WDFY3, CUL5, ASTE1, TBXAS1, CYYR1, C12orf60, FKBP4, HS3ST1

Column: pcbi.1010761.s009.xlsx-Fib_GEMs-V1310
Genes (16): CATSPER2, C2CD2L, ZBTB48, ATOSB, PTGS1, LY96, JAZF1, KIAA1958, ZNF557, ZDHHC2, DENND3, APBB1, GNG2, LYRM7, PCDH17, PHF7

Column: pcbi.1010761.s009.xlsx-Fib_GEMs-V1311
Genes (18): TRMT6, BCL9L, ST8SIA1, PLEKHG2, SERPINB5, KDM2A, SMPD1, PDP1, SLC7A6, GOLGA8Q, ZNFX1, PHF6, ZC3H18, RASGRP1, PIAS2, SPRR2E, MATN2, CAMK2G

Column: pcbi.1010761.s009.xlsx-Fib_GEMs-V1312
Genes (18): FPR2, AREG, BLTP1, WDSUB1, NTNG2, SCIMP, GAK, ARID3A, RCHY1, KIAA2013, ITGAM, CD72, ATP8B2, SPOP, ZMAT1, HSPA6, SYNGAP1, SVIL

Column: pcbi.1010761.s009.xlsx-Fib_GEMs-V1313
Genes (15): DTX3L, ZNF668, ARMH3, KLHL24, GCA, MAP2K6, ZNF211, ADAT2, TGFA, USP6, TMCC3, TIFA, CEP350, C2, SYNPO

Column: pcbi.1010761.s009.xlsx-Fib_GEMs-V1314
Genes (16): ARID3A, TNPO3, ZNF121, CCNT2, CLN8, CPT1A, ENPP4, NLRC3, ZNF124, CCDC88A, BICRAL, ZNF550, MYL9, BATF3, SLC17A5, RANGRF

Column: pcbi.1010761.s009.xlsx-Fib_GEMs-V1315
Genes (18): IL1B, MED15, ELF4, CKLF, TMCO6, CDYL2, DNAJC10, CARD11, ZNF212, MAP9, ETV1, SMAD9, PKIB, TMEM63A, USF1, FAM184B, CARNMT1, OCLN

Column: pcbi.1010761.s009.xlsx-Fib_GEMs-V1316
Genes (16): ADAMTS10, CCDC71L, TMEM168, MLKL, CHD3, SEL1L, LEPR, MCM3AP, VCPKMT, PSPC1, ZSCAN16, CHMP7, STYX, ZYG11B, BMP2K, KLF16

Column: pcbi.1010761.s009.xlsx-Fib_GEMs-V1317
Genes (15): PELI2, PREPL, ANKRD37, ID2, PRELP, TMEM120A, SULT2B1, AP5M1, LETM2, ULK4, FNDC3A, CHSY1, IL13RA2, APAF1, MRTFB

Column: pcbi.1010761.s009.xlsx-Fib_GEMs-V1318
Genes (17): AKAP17A, ZBTB44, S100A8, ZNF891, MIIP, STS, PARP6, CCL3, AKNA, ZNF304, NRG1, ISG20L2, OXNAD1, UBA7, PHLDB3, UBLCP1, TNRC6A

Column: pcbi.1010761.s009.xlsx-Fib_GEMs-V1319
Genes (16): CLEC4A, UVSSA, GRK5, ZNF431, RAB4B, IL10, OMA1, MROH8, PRRT2, RBBP5, KPNA5, ATP11B, ARMC8, HS3ST1, EGFL7, ULK3

Column: pcbi.1010761.s009.xlsx-Fib_GEMs-V1320
Genes (15): GPR155, ANKDD1A, ATXN2L, NIPBL, RADX, CDKN2D, PTER, KAT6A, CDS2, TMEM168, PDZK1IP1, MAGIX, RAD9A, ICE2, IFITM10

Column: pcbi.1010761.s009.xlsx-Fib_GEMs-V1321
Genes (16): ZNF18, LAT2, TRAF3, MAST3, IPCEF1, ALDH2, NFATC1, ADAT2, SNX13, SOBP, TMEM168, ARHGEF2, HIF1AN, APOBR, SESTD1, NEK4

Column: pcbi.1010761.s009.xlsx-Fib_GEMs-V1322
Genes (17): NUP107, RHPN1, IL17RA, ING3, LRBA, PIK3CB, STRN3, TFEB, TBC1D25, ZSWIM9, NPRL2, ZNF527, PTCH1, ZNG1E, CRTC2, ERCC6, PLEKHF2

Column: pcbi.1010761.s009.xlsx-Fib_GEMs-V1323
Genes (17): MTMR1, XPO6, FKBP4, RTP4, RASA4, ANXA3, DYRK2, PANK2, ING5, UVRAG, ULK3, GABBR1, RBM22, SGK3, ZNF529, EGLN3, SENP3

Column: pcbi.1010761.s009.xlsx-Fib_GEMs-V1324
Genes (17): HEATR5B, SYT11, ZNF500, GPRASP1, TMEM40, MED13L, KYAT1, TUT1, RPL23A, BROX, HERC1, RAB3GAP1, THAP6, BEST1, FHIP2B, POU2F2, MTREX

Column: pcbi.1010761.s009.xlsx-Fib_GEMs-V1325
Genes (17): LEPR, SLC15A4, RHPN1, COL17A1, ZHX3, TGFBR3L, FBXO3, TAB2, TASOR, MCM3AP, XAB2, CTDSPL2, TRIM8, HSF4, SULT1A3, DGCR2, S100PBP

Column: pcbi.1010761.s009.xlsx-Fib_GEMs-V1326
Genes (16): C16orf54, SMCO4, ZNF544, GGA3, CEACAM21, REV3L, GHRL, NEK7, KLF7, WIPF2, IL12RB1, HIF1AN, MAML1, BCAM, ZNF548, H2BC5

Column: pcbi.1010761.s009.xlsx-Fib_GEMs-V1327
Genes (15): TCF7L2, ACCS, FAM91A1, LETMD1, THAP6, ZBTB33, PDS5A, WDTC1, KAT2B, EVI5, DZIP3, CNOT9, ZNF554, SKIC3, ATXN7L1

Column: pcbi.1010761.s009.xlsx-Fib_GEMs-V1328
Genes (16): SCLT1, ITPRID2, NPIPA1, CNKSR3, VPS8, ZNF10, ZFAND2A, AP1S3, PPP6R3, GABARAPL1, NSUN3, RIN3, TMEM63A, CEP120, SMAGP, WDR37

Column: pcbi.1010761.s009.xlsx-Fib_GEMs-V1329
Genes (16): OTUD3, NECAP1, HEMK1, MAP3K7, ATM, PXK, NOP9, PTGDR, COL12A1, L3MBTL3, CLN8, AP1S3, ATXN7, ZNF527, AGL, IRF2BP2

Column: pcbi.1010761.s009.xlsx-Fib_GEMs-V1330
Genes (15): ACSF3, MYO6, PUS10, ARHGAP11B, TRIM33, MYH11, MUC1, ZNF740, PIGN, FMO5, NECAP1, STYX, R3HDM2, GTF2H2, ATP11A

Column: pcbi.1010761.s009.xlsx-Fib_GEMs-V1331
Genes (17): CLEC16A, ITPKB, SPAST, TRIM21, MPPE1, ZDHHC20, TYMS, CKB, CCL3L3, ZNF287, DCAF15, ARHGAP1, PODXL, CD226, TSHZ1, SEMA4A, ARL4C

Column: pcbi.1010761.s009.xlsx-Fib_GEMs-V1332
Genes (15): ZNF839, SDC1, KMT2C, TIPARP, CHFR, ZNF419, VAV3, CASP10, NCOA3, DGAT2, FNDC1, MNT, ORAI2, CEP85L, YY1AP1

Column: pcbi.1010761.s009.xlsx-Fib_GEMs-V1333
Genes (18): MTRFR, RFX1, C6orf136, RELN, LGALS7, SPTY2D1, HIVEP2, UVRAG, TNF, TRMT2B, TSPAN7, KBTBD2, TASOR2, KLHL36, BLTP3A, KRT16, MARCO, ANKHD1

Column: pcbi.1010761.s009.xlsx-Fib_GEMs-V1334
Genes (16): CLDN15, HSD11B1, SFMBT2, RSAD1, CDK11B, CSAD, BMI1, TACC3, YTHDF1, EME2, ACAA2, AGAP9, NAA30, CIART, MROH1, CNFN

Column: pcbi.1010761.s009.xlsx-Fib_GEMs-V1335
Genes (18): ARL8A, NEDD9, TTYH3, DGAT2, SLC46A3, BICRAL, MIDN, UBE2G2, GALNT6, TIGD7, NIBAN2, CYB5R1, CCDC88B, ZNF765, C2orf68, PHC2, MDFIC, ZFC3H1

Column: pcbi.1010761.s009.xlsx-Fib_GEMs-V1336
Genes (16): NECAP1, LIPT1, CUL5, SNX27, SLPI, ZNF700, MEX3C, LAMC1, MINDY1, RRM2B, SLC33A1, CD22, ARK2N, SLC38A9, GNS, HERC5

Column: pcbi.1010761.s009.xlsx-Fib_GEMs-V1337
Genes (18): CUL2, RRM2, FUT4, POU5F2, INPPL1, USP4, ZNF512, CCDC152, NOSTRIN, SMC1A, SCAMP4, HCFC2, OSBPL5, RBM43, SLC7A11, SH2B1, UBXN2B, CUX1

Column: pcbi.1010761.s009.xlsx-Fib_GEMs-V1338
Genes (15): ATF2, SETBP1, HCK, C11orf71, KIF1B, MON2, SEMA6A, DGKH, VPS36, PTCH1, IL6, KYAT1, MYO1F, MVD, CWF19L1

Column: pcbi.1010761.s009.xlsx-Fib_GEMs-V1339
Genes (17): PMCH, SPIN4, TRMT13, TAFA2, ZNF688, GNB4, ZZEF1, GPR65, DDX3Y, DUOX1, TMSB15B, KLF7, CPAMD8, BPGM, ARHGEF7, SPATA13, LDLRAP1

Column: pcbi.1010761.s009.xlsx-Fib_GEMs-V1340
Genes (19): SLC25A42, CLCN6, SKIC2, TMEM88, AP2B1, TMEM80, MDFIC, LGALS8, DHRS1, CREBBP, PIK3CD, ZNF563, CCDC30, BASP1, PPP3CB, MARF1, OAS2, CABLES2, IL2RB

Column: pcbi.1010761.s009.xlsx-Fib_GEMs-V1341
Genes (15): HACD1, CHST15, C18orf32, DYRK1B, KMT2B, HBB, APLNR, PDPR, PIM2, S100A9, TGFBRAP1, SLC26A11, TAB3, UVSSA, OSGIN2

Column: pcbi.1010761.s009.xlsx-Fib_GEMs-V1342
Genes (18): HCFC1, ZFYVE27, HSPA6, SPTY2D1, PRSS8, ABCD4, RAP1GDS1, WDR76, CHD7, CXCL10, CEP126, SCAI, C2orf68, RAB4B, CAVIN3, WIPF2, YPEL2, VPS37B

Column: pcbi.1010761.s009.xlsx-Fib_GEMs-V1343
Genes (19): RUFY2, PIK3CA, MSH3, UBR1, ATP5MGL, AGAP6, SAMTOR, TRMT10B, CAPRIN2, TGFBR3, FCRLB, SPN, LCOR, DENND2D, ASF1A, EPB41L3, SLC2A14, GOLGA8B, CYBRD1

Column: pcbi.1010761.s009.xlsx-Fib_GEMs-V1344
Genes (16): HEXD, HOXD8, GMEB2, H2AC8, RFX1, CDK10, LTN1, TCEANC2, KRT16, MYOM2, CMKLR1, MAP7D3, ZMAT3, NT5C2, MED17, RELCH

Column: pcbi.1010761.s009.xlsx-Fib_GEMs-V1345
Genes (18): LMBR1L, HMBOX1, SAA2, MCOLN2, KRT19, MMGT1, CREB3L2, VEGFA, SYNC, UIMC1, MBNL3, EAF2, NIN, IFT38, RFFL, MMAA, VCPKMT, LRRC14

Column: pcbi.1010761.s009.xlsx-Fib_GEMs-V1346
Genes (17): NFKBIB, CUL9, STAMBPL1, NCKAP5L, LCAT, RBM10, FUT4, UNC119, SLC25A40, CEP57, USP49, ZNF12, LRCOL1, YJEFN3, PELI2, GDPGP1, CENPB

Column: pcbi.1010761.s009.xlsx-Fib_GEMs-V1347
Genes (16): SLC1A7, IFIT1, SLC12A6, SHROOM4, RPGR, PDK3, GPAT4, SPRR2A, TRIM13, PRRC2B, C11orf71, PLCG2, TRAPPC11, RUFY2, ZNF570, SVIL

Column: pcbi.1010761.s009.xlsx-Fib_GEMs-V1348
Genes (17): COLGALT2, RTN1, CUL4A, USP20, CNOT10, TNFRSF13C, AP5M1, BMI1, MR1, THSD1, ZSCAN26, ZNF615, PEX6, NMUR1, XPNPEP3, ZNF540, TBC1D15

Column: pcbi.1010761.s009.xlsx-Fib_GEMs-V1349
Genes (17): MALT1, VIRMA, KDM2B, DYRK1A, FOXO3, TOR4A, XPO4, LMTK3, JMJD6, ZNF160, PTPRB, KCNE3, FCSK, SIN3A, ATF1, C5AR2, TMLHE

Column: pcbi.1010761.s009.xlsx-Fib_GEMs-V1350
Genes (18): ZC3H8, ZMYND11, CHFR, SYNJ1, AP1G1, NSUN3, NTRK2, PELI2, YOD1, NCOA7, SORBS2, SESN1, MAL2, SPRR3, ZBTB2, PIGG, CYP3A5, HYCC2

Column: pcbi.1010761.s009.xlsx-Fib_GEMs-V1351
Genes (17): C1orf162, TSHZ3, SLC37A3, ESM1, MSRB1, OTUD7B, PIK3C3, RBM12, EIF3C, COL6A3, IVNS1ABP, NSF, CCAR2, SLAMF7, DHX34, KIDINS220, ZMAT1

Column: pcbi.1010761.s009.xlsx-Fib_GEMs-V1352
Genes (18): NFATC2, SEC23IP, HELZ, CCDC30, DYSF, DGCR6, BRD9, USP19, OSBPL11, KIAA2013, TMEM116, SMG6, HAS1, ALDH1A1, NTRK1, ORMDL3, DCLRE1C, NLK

Column: pcbi.1010761.s009.xlsx-Fib_GEMs-V1353
Genes (15): ZNF684, SOS2, SFSWAP, RBM26, USP10, CAMK1, FHIP1B, SLC45A3, ZDHHC17, TRIM35, NOTCH1, HUS1B, UBN2, FBXO9, ADAMTS9

Column: pcbi.1010761.s009.xlsx-Fib_GEMs-V1354
Genes (17): PELI3, SYP, CMTR2, NCOR2, ZNF841, PRKCE, DXO, RDH13, CCL5, RIMKLB, UBE2V1, NT5C2, NAA16, FBXO31, AP3M1, WDR73, REL

Column: pcbi.1010761.s009.xlsx-Fib_GEMs-V1355
Genes (18): CNEP1R1, BICRAL, HYPK, ADGRE1, TMEM260, ZNF583, CCDC7, PLCG2, TAOK2, MMRN1, LGALS8, AURKB, SYNGR1, VWA5A, TNFAIP6, ATP11B, ZBTB48, SKIC2

Column: pcbi.1010761.s009.xlsx-Fib_GEMs-V1356
Genes (17): RGCC, ELK4, TANGO6, KRABD2, CLN3, CPSF7, WASHC4, NEDD9, NCDN, H2AC6, COXFA4L2, ZNF675, ARL4C, MRPS31, CDK11A, TMTC2, PPTC7

Column: pcbi.1010761.s009.xlsx-Fib_GEMs-V1357
Genes (18): FAM13A, RTN1, HSPA2, PARP12, RABL2A, EFR3A, MEF2A, CACNA2D4, GASK1B, EPB41, ZNF440, SCX, ST6GAL1, RAB8B, ZC3H4, PLPPR2, SOX18, FRAT2

Column: pcbi.1010761.s009.xlsx-Fib_GEMs-V1358
Genes (16): NFE2L3, ZNF786, PIK3CB, ZFYVE28, KAT7, KLF16, TMEM176B, MIEF1, SLC35E2B, GNLY, RP2, BRCC3, NIBAN2, WASHC1, CMKLR1, TTC9

Column: pcbi.1010761.s009.xlsx-Fib_GEMs-V1359
Genes (18): LYNX1, DIP2A, KMT2D, TUBB2B, CERK, ADAT1, DENND6B, STAM2, GSK3B, SIN3A, RAP2C, INTS6L, JAKMIP2, ZNF333, FBXW11, SEC23IP, WDFY2, EPC2

Column: pcbi.1010761.s009.xlsx-Fib_GEMs-V1360
Genes (17): FAR2, SFN, ELMOD3, SRGAP3, SLC16A13, PRMT7, TNS2, MILR1, MKLN1, CCL21, EXOC1, SLC51A, ARRDC3, ICOS, PLPPR2, MED1, NSUN5

Column: pcbi.1010761.s009.xlsx-Fib_GEMs-V1361
Genes (15): RAB12, NFKB1, ATXN2, ATF7IP, IFI44L, NKG7, ADPRH, ZNF33A, EXOC3, SLC2A4RG, ZNF688, MTMR10, LZTR1, ACOX1, AQP9

Column: pcbi.1010761.s009.xlsx-Fib_GEMs-V1362
Genes (17): ZNF329, YPEL2, PPFIBP1, RNF19B, PGAP1, RNF113A, TPP2, DES, FUCA1, RHOU, UBE3D, TFE3, PIP, NINL, ARRDC2, SENP1, FBRSL1

Column: pcbi.1010761.s009.xlsx-Fib_GEMs-V1363
Genes (16): TSC22D2, TMEM33, RAB3D, GRAMD4, STRN4, SLPI, SMIM14, JAG2, SWAP70, CERT1, CPA5, HENMT1, ZNF585B, NFATC2IP, MIS18BP1, B4GALT1

Column: pcbi.1010761.s009.xlsx-Fib_GEMs-V1364
Genes (17): PYGL, CDK10, PIDD1, TMEM63A, CADM1, GGA2, PRKAA1, HERC1, SRF, CNOT8, MPZL3, N4BP2, PLCE1, TBC1D20, TIAM1, EPB41, URGCP

Column: pcbi.1010761.s009.xlsx-Fib_GEMs-V1365
Genes (17): CCDC170, C11orf71, TAF1C, EGLN3, NBPF20, SLC38A9, SCAF8, CWF19L2, PIK3C2A, GALNT7, BTN3A1, AGO3, RNF41, ZNF211, OMA1, PARP8, CHCHD6

Column: pcbi.1010761.s009.xlsx-Fib_GEMs-V1366
Genes (17): AP1G1, MESP1, CD5, BAHD1, PILRA, NBAS, CEPT1, RIMKLB, RMND5A, TRMO, SEMA6A, FAM217B, SACM1L, MCM3AP, SFRP2, SLC2A4RG, BCAS3

Column: pcbi.1010761.s009.xlsx-Fib_GEMs-V1367
Genes (18): ZBTB16, ANKRD37, CBX7, CWC25, LYPD3, CHIC1, MAP3K12, MAP2K4, LENG1, CCNL2, ZFP14, DIP2B, ARHGEF40, DYNC2I1, H2AC20, NEU1, PPFIA1, CCDC7

Column: pcbi.1010761.s009.xlsx-Fib_GEMs-V1368
Genes (19): MXRA8, FOXN2, ARMC7, PRPS1, POGK, CCDC174, SNCG, PIK3C2B, RAB20, PRR14, TET3, SLC36A1, MMRN1, INPP5A, LEMD3, UBXN7, PIGB, MMP12, IL1RAP

Column: pcbi.1010761.s009.xlsx-Fib_GEMs-V1369
Genes (16): SLC49A3, ABHD14A, RPS29, PPP1R15B, UNK, EREG, PDZD8, ZNF287, ATF1, PROB1, RBM12B, SULT1B1, KMT5B, TASOR, NCDN, RBM45

Column: pcbi.1010761.s009.xlsx-Fib_GEMs-V1370
Genes (17): GPANK1, METTL18, RPS3, TMEM116, RASSF3, TRMT13, STATH, TMTC2, KLHL20, QRICH1, TGFBR3, FMO5, TK1, ESCO1, FAM193B, CYSLTR2, HIPK3

Column: pcbi.1010761.s009.xlsx-Fib_GEMs-V1371
Genes (17): KLF16, ZNF518B, CREBBP, FAM76A, PUM2, MT1H, MAP3K7, GPHRB, TOX, TNFAIP6, NPW, WDR26, ANKS3, ZNF559, CCDC191, CCSAP, BAZ2B

Column: pcbi.1010761.s009.xlsx-Fib_GEMs-V1372
Genes (14): SMG6, MDM4, RPGR, VRK3, CPLX1, PCMTD2, SLC46A3, WAPL, PHC3, LIF, VCPKMT, TNPO3, AREL1, PLK1

Column: pcbi.1010761.s009.xlsx-Fib_GEMs-V1373
Genes (17): RAD1, ZNF502, FOXP4, ABI3BP, PHTF2, TUBGCP6, DAPL1, CST6, ZNF134, PFKFB4, PLEKHH2, FBXL5, SMARCA2, SFXN5, MTHFR, CENPT, CPD

Column: pcbi.1010761.s009.xlsx-Fib_GEMs-V1374
Genes (19): ZNF253, TSC1, S100B, LSR, GCNT1, UPF3B, KDM2A, IRF8, MAP2K6, DNHD1, SLC2A4RG, PAEP, SNCA, ZNF345, CLSTN1, PGAP3, ZNF302, CD72, STAG1

Column: pcbi.1010761.s009.xlsx-Fib_GEMs-V1375
Genes (16): ZNF549, USP53, NOTCH4, LY6D, ENTPD4, TESC, CCDC3, CARNMT1, ALPL, APH1B, DHFR2, ZNF563, DENND4B, NIBAN1, IDO1, FAM221A

Column: pcbi.1010761.s009.xlsx-Fib_GEMs-V1376
Genes (17): KMT2D, CYP4V2, KRT15, ODAD3, SETD6, RHCG, TTF1, GPR132, ERCC5, SPIN4, WDR48, GCH1, ZMYND11, MIA3, WDR7, ARHGAP12, VPS50

Column: pcbi.1010761.s009.xlsx-Fib_GEMs-V1377
Genes (19): FBXL20, TMUB2, HDAC9, USP4, ARRDC4, DEPP1, NPIPB15, CIART, HELB, NOMO3, SLC8B1, CCDC9, STK36, PDGFA, DENND6A, ORC4, HOXD9, STARD9, RBM12B

Column: pcbi.1010761.s009.xlsx-Fib_GEMs-V1378
Genes (16): ITPR1, KLHDC1, PPP1R3D, KCTD12, ZNF561, ALG12, RALGPS2, TTLL3, GCNT4, TNFSF15, AEBP2, PRKAG2, RBL1, ZNF736, KIN, HECTD4

Column: pcbi.1010761.s009.xlsx-Fib_GEMs-V1379
Genes (16): AGTPBP1, PITX1, DFFB, ITPRID2, GLYR1, ZNF678, FUCA1, SPIN2B, KMT5B, URI1, C2CD5, CRYZL1, NCF4, CMTM4, TRIM39, RBSN

Column: pcbi.1010761.s009.xlsx-Fib_GEMs-V1380
Genes (17): ASXL1, VPS52, RBM33, ZKSCAN3, BLTP3B, KRT86, MVD, PGGT1B, KCTD13, F5, P2RY14, ZNF254, MAPKAPK2, AP1M1, NUAK1, SEMA6B, LIPA

Column: pcbi.1010761.s009.xlsx-Fib_GEMs-V1381
Genes (17): RDH13, PGGT1B, RORA, NABP1, SLC5A3, BTBD7, IREB2, ZMYM6, RFESD, ZNF891, OXR1, CSKMT, KMT5B, ENPP4, STAT5A, ZNF814, ETV6

Column: pcbi.1010761.s009.xlsx-Fib_GEMs-V1382
Genes (15): CTCF, TRIM11, DLG4, STK39, HEATR3, ZNF586, ERAP1, MEGF9, MAP1LC3B2, FILIP1, CDKN2AIP, ITPKB, USP47, ZNF786, CCDC152

Column: pcbi.1010761.s009.xlsx-Fib_GEMs-V1383
Genes (16): TMEM168, ADHFE1, ACACB, ARID2, GUCY1A1, ZNF738, ARNT, RRN3, KANSL1, MTF1, CDK11B, PEX26, PPM1N, NABP1, PHF21A, ARL4C

Column: pcbi.1010761.s009.xlsx-Fib_GEMs-V1384
Genes (14): TRMO, CDK6, ZC2HC1C, TMTC2, CPE, MED23, POFUT4, SPEF2, BNC2, MAVS, ADNP2, P4HTM, LMOD3, PLEKHB1

Column: pcbi.1010761.s009.xlsx-Fib_GEMs-V1385
Genes (14): SETD2, TFDP2, MLLT11, SELP, ZNF585A, KLF9, ALDH5A1, MLKL, FDCSP, FAABTP, CTDP1, SFSWAP, ETV1, RBKS

Column: pcbi.1010761.s009.xlsx-Fib_GEMs-V1386
Genes (16): MIGA1, TNNC1, FAM169A, SPEF2, ZSWIM4, NUP98, L3MBTL4, ZNF302, SGK3, POU2F1, STX11, SLC30A4, CNST, UIMC1, TASL, SLC31A2

Column: pcbi.1010761.s009.xlsx-Fib_GEMs-V1387
Genes (16): USP9X, NUDT16, FRS3, ZNF362, ZNF292, MMP23B, SLC35E2B, TRIM25, FYRD1, LRRC37B, BCDIN3D, RP2, DDX60, VPS8, LILRB4, LMBR1L

Column: pcbi.1010761.s009.xlsx-Fib_GEMs-V1388
Genes (18): FANCA, TUT1, PCED1B, RASA3, MMP1, POLL, BTLA, ZNF8, NSUN6, FMO5, LRIG1, BTBD7, SLC39A10, FBXW4, OTUD5, GALK2, ZBTB4, RBM34

Column: pcbi.1010761.s009.xlsx-Fib_GEMs-V1389
Genes (17): IL33, ARHGEF3, ZNF585B, ANKRD17, GRK3, SLC35A1, STAG1, FAAP100, TCOF1, AGFG1, DXO, CRCP, PPFIA1, LIPT1, ERCC6, FAM78A, NRROS

Column: pcbi.1010761.s009.xlsx-Fib_GEMs-V1390
Genes (16): CD300A, AARSD1, C3orf62, ZBTB34, WWP2, CDK13, SLC16A7, BST1, REC8, WFDC2, KLF7, GALNT11, SLX1A, ZC3H7A, AGO4, SERINC5

Column: pcbi.1010761.s009.xlsx-Fib_GEMs-V1391
Genes (15): ACKR1, MAN2B1, ZNF587, PNPT1, TPRG1, CDK17, CEP350, PURB, RBM43, DOCK11, SNCA, YY1AP1, NFKBIB, GPR35, FICD

Column: pcbi.1010761.s009.xlsx-Fib_GEMs-V1392
Genes (18): HIPK3, CDK12, CACUL1, SLC27A3, TUBA1A, RPAP2, TMEM260, S1PR5, PIK3R3, SUN1, CPSF7, USP28, TSC22D2, ARK2C, TMEM131L, TBL1X, TCTN3, CYB5D1

Column: pcbi.1010761.s009.xlsx-Fib_GEMs-V1393
Genes (17): SEC16A, UXS1, SDR39U1, USP49, IFFO1, SPIDR, CNPPD1, ATP8B2, HIPK1, GRHL1, CARMIL2, CNEP1R1, IL11RA, BOD1L1, DPF2, RAPGEF6, RDH5

Column: pcbi.1010761.s009.xlsx-Fib_GEMs-V1394
Genes (17): STAG1, HMG20A, SLC18A2, CEACAM1, ATXN7L3B, HELZ, CLEC10A, RNF169, MMP7, MED13L, CLDN15, MAP7D3, TRMT13, TBC1D31, CTSS, CX3CR1, SH2B3

Column: pcbi.1010761.s009.xlsx-Fib_GEMs-V1395
Genes (17): CHD7, RP9, SETBP1, NPRL3, DEGS2, PHAF1, ZFP14, TFE3, NOCT, AMFR, S100A7, EHBP1L1, TRIM14, VPS54, UMAD1, KRABD5, KRABD2

Column: pcbi.1010761.s009.xlsx-Fib_GEMs-V1396
Genes (18): APOL3, POGZ, MIOS, RCBTB2, BORCS5, FGR, CPPED1, CNKSR3, NOTCH2, BTBD7, PPFIA1, MRPS24, NHLRC4, IL10RA, RBM33, ZFYVE27, LPCAT1, AGAP6

Column: pcbi.1010761.s009.xlsx-Fib_GEMs-V1397
Genes (18): LYAR, LPCAT4, VPS50, KANK3, CD52, FKBP4, FBN2, ASB2, RBM45, ZNF583, EVI5, BCDIN3D, EXOC1, SETX, SLC26A11, SPATA33, HACE1, TBC1D25

Column: pcbi.1010761.s009.xlsx-Fib_GEMs-V1398
Genes (14): TOB2, MTRFR, CTDP1, SIPA1L1, RARRES1, TMEM140, KDM6A, KLHL27, ANKRD36B, PDS5B, RIC8B, GCNT2, PDIK1L, SEC16A

Column: pcbi.1010761.s009.xlsx-Fib_GEMs-V1399
Genes (15): SPATA20, KMT2B, GPR15LG, PIK3CB, HSPH1, HCFC1, UBA1, GALNT11, WDR73, SPOPL, DUSP16, STAP1, NAF1, MTO1, AP4B1

Column: pcbi.1010761.s009.xlsx-Fib_GEMs-V1400
Genes (17): SP140L, NBPF9, SIN3A, POU2F1, MS4A6A, DCTN4, AMIGO2, CENPW, PUS10, FAM110A, RPS6KA4, SH2B2, KLHL18, TTC9, NBPF10, ACAP3, MTERF1

Column: pcbi.1010761.s009.xlsx-Fib_GEMs-V1401
Genes (16): SMYD4, NFX1, PAXBP1, POLG, PLEKHA1, HELZ, FBXO42, EDNRB, H2BC15, APAF1, RENBP, SMG5, GALNT1, ASF1A, PNPT1, GALNT10

Column: pcbi.1010761.s009.xlsx-Fib_GEMs-V1402
Genes (17): CPNE2, RESF1, GPR162, PTPRN2, ABLIM1, STX1A, GTPBP2, MED13L, RNF24, PRSS27, ZNF638, ZNF600, NEMP2, RC3H1, ATXN2L, ETV6, NVL

Column: pcbi.1010761.s009.xlsx-Fib_GEMs-V1403
Genes (18): MID1IP1, CHIC1, NCOA2, LETM2, MSL1, TRIM13, CCL20, MIGA2, SERP2, NEK9, FZD3, ZNF573, POLRMT, ZYG11B, ANKRD49, TSPAN1, SH3YL1, SPHK2

Column: pcbi.1010761.s009.xlsx-Fib_GEMs-V1404
Genes (15): RASGEF1B, SPRR2D, DFFB, PBX2, MSL2, SPATA13, FMO5, ACAD8, MED17, AKAP10, PRKAR2A, ZIK1, MIGA1, ETV3, TIGIT

Column: pcbi.1010761.s009.xlsx-Fib_GEMs-V1405
Genes (16): KIF2A, FAM53B, RFX2, SNAI3, ENGASE, ZMIZ1, INTS8, MED16, SPIN2B, HBEGF, BKGD, RUBCN, AKT2, ABCD1, SNX29, COL9A3

Column: pcbi.1010761.s009.xlsx-Fib_GEMs-V1406
Genes (19): TMEM131L, RBM22, GLYR1, FAR1, BLOC1S3, PUS7L, ARID3A, PLXNA3, DGLUCY, ZNF587, GPHRB, ZNF282, RAD17, KIN, MROH1, CD38, NFYA, H1-3, ZNF275

Column: pcbi.1010761.s009.xlsx-Fib_GEMs-V1407
Genes (17): KLHL8, IPCEF1, ARID3B, MRE11, SLAMF9, PCED1A, DNAAF2, ZNF699, PBRM1, MYADM, DUSP5, PPM1N, ATP11A, NCOA6, RGP1, ANGPTL2, FPR1

Column: pcbi.1010761.s009.xlsx-Fib_GEMs-V1408
Genes (16): XPNPEP3, NRIP1, QTGAL, SPIDR, SACM1L, CHMP7, WDSUB1, TMTC1, FCN1, TRIM33, B3GALT4, MTUS1, HSPG2, SPATA2L, FCER1A, TMSB15B

Column: pcbi.1010761.s009.xlsx-Fib_GEMs-V1409
Genes (18): PRR7, RBM10, ME2, ANKAR, ATP13A2, SULT1A3, CDK1, CDC14A, INTS15, LIX1L, RHOJ, UIMC1, SLC36A1, ZNF808, ABHD13, ETFBKMT, IL33, ZNF181

Column: pcbi.1010761.s009.xlsx-Fib_GEMs-V1410
Genes (15): KRABD5, CLDN1, SCGB3A1, PHF12, SH2D2A, SLC46A3, TNIP3, ING3, TASOR, TRIM33, MGA, L3MBTL3, TBC1D20, SUPT3H, H1-3

Column: pcbi.1010761.s009.xlsx-Fib_GEMs-V1411
Genes (16): LATS1, ZNF517, PLCG1, RASSF3, MTMR9, ZNF615, SATB1, PIK3C2A, FOXO3, LRRC7, GDF11, AARSD1, FBXL5, GRHL1, GTPBP2, ZNF410

Column: pcbi.1010761.s009.xlsx-Fib_GEMs-V1412
Genes (18): PANK2, PPP1R9B, CBX7, SNAI1, AZGP1, ZNF74, PPM1F, TMEM144, PPP1R3B, ITGB8, ZNF836, SYNE3, DUSP23, RGP1, C11orf71, ABCB7, CALML5, DMKN

Column: pcbi.1010761.s009.xlsx-Fib_GEMs-V1413
Genes (18): ZBTB43, DOCK9, VAMP1, SH2D2A, RBM43, PPBP, ATG16L2, JADE2, SLC25A53, SPATA6, TTYH3, ADTRP, FMO4, KIF1B, ITGB4, ATXN2, NRAS, CNOT9

Column: pcbi.1010761.s009.xlsx-Fib_GEMs-V1414
Genes (16): OTULINL, TXNRD1, MTMR3, SKI, TBXAS1, NAPB, BOD1L1, SLC2A13, IGSF6, ACOT4, MATN3, ANKHD1, VIRMA, ZNF12, KMT5C, DST

Column: pcbi.1010761.s009.xlsx-Fib_GEMs-V1415
Genes (18): BTN2A1, COL7A1, DMXL2, THSD1, PRELP, CPSF2, PUS7L, IQCN, CTSS, YPEL1, MED14, NUP153, CPEB2, SPEN, RAB3GAP1, SEMA4A, EMILIN2, TYW1B

Column: pcbi.1010761.s009.xlsx-Fib_GEMs-V1416
Genes (15): MAN1A1, FLT1, SUSD1, PCIF1, GPX2, FGFBP3, U2AF1, H1-2, SPRTN, NUP214, CHM, MRI1, RPAP1, KIF20B, USP20

Column: pcbi.1010761.s009.xlsx-Fib_GEMs-V1417
Genes (17): IQCB1, ZMYND8, SPHK1, ABCA5, LDLRAP1, DDX39B, CAMKK2, FBRSL1, WDR44, NEDD1, RNF44, FNDC3A, ZSWIM4, FBXL17, GARRE1, ARHGEF7, ZBTB25

Column: pcbi.1010761.s009.xlsx-Fib_GEMs-V1418
Genes (17): JADE2, SLF2, ACOX1, TRAF3, FLT1, LGALS2, SPRR2A, LUM, NUP160, NOP9, CAMKK2, TMEM120A, REXO1, MAPDA, DNAJB4, TRANK1, SPRR1B

Column: pcbi.1010761.s009.xlsx-Fib_GEMs-V1419
Genes (17): RNF169, HEATR1, ARHGEF9, ZNF169, SLC16A6, BRD9, VIRMA, SFRP2, SHPRH, SEC24C, BRAF, DHRS3, TPCN1, STX16, PHKG1, FAM24B, PPFIA1

Column: pcbi.1010761.s009.xlsx-Fib_GEMs-V1420
Genes (18): MXRA8, SIDT2, PLXNC1, COL1A1, SFXN3, ACTR3B, SEC31B, NLK, KBTBD8, BICD1, RNF130, PCYT1A, ZBED5, ATG9A, SGF29, ATP2A3, HERC1, MDM4

Column: pcbi.1010761.s009.xlsx-Fib_GEMs-V1421
Genes (17): ENTPD4, RNPC3, ARID1B, MAN1A1, KLHL20, ZNG1E, MTA2, CASS4, TPCN2, ITFG2, FBXW4, ARMCX4, RHBDD1, DUS2, BLTP1, ZNF487, RNF4

Column: pcbi.1010761.s009.xlsx-Fib_GEMs-V1422
Genes (18): ST8SIA4, NSF, IL1RAP, ANKRD36C, PPP6R3, POLD4, SLC10A7, GRAMD4, ZNF397, LIMD1, FLVCR1, ACACB, EAF1, PIK3C2B, RNF157, DOP1A, APLN, VPS50

Column: pcbi.1010761.s009.xlsx-Fib_GEMs-V1423
Genes (17): PIK3C3, HVCN1, RFWD3, JDP2, TAF1C, RP9, SRBD1, PITX1, BTLA, DCN, PREX1, PTGDR, PLEKHA1, GDPD1, DUSP28, IRAK1, HERC6

Column: pcbi.1010761.s009.xlsx-Fib_GEMs-V1424
Genes (18): MAGIX, USP32, MICB, SRGAP2C, EID2B, CSNK2A2, HAUS3, INPP5K, EPHA4, ZNF506, PM20D2, PANK4, MAP3K1, PTCD3, FANCA, DCUN1D1, TENT4A, FMO4

Column: pcbi.1010761.s009.xlsx-Fib_GEMs-V1425
Genes (18): IP6K1, ATP11A, ZFAND4, NIBAN1, MEF2A, NDRG1, RNF168, DGKH, ANKRD44, TUBGCP4, EHMT1, SOCS5, SERP2, LTB, ATXN7, PNPLA2, TRAPPC8, SEMA3A

Column: pcbi.1010761.s009.xlsx-Fib_GEMs-V1426
Genes (18): ZNF646, FBF1, USP32, METTL17, TFCP2, SPSB2, BCKDHA, PIGM, ZBTB37, DHRS1, RETREG1, FBRSL1, ARHGEF7, MPZL3, RETREG3, NIPAL3, PF4, MPV17L

Column: pcbi.1010761.s009.xlsx-Fib_GEMs-V1427
Genes (15): ZNF808, RFFL, BPIFB1, ABCC1, LRRC58, CCNK, PRKRIP1, UNKL, PANK3, STARD4, GATA3, FHIP2B, VPS8, MTREX, COL3A1

Column: pcbi.1010761.s009.xlsx-Fib_GEMs-V1428
Genes (18): FBXO31, CRACR2A, FEM1A, PRRC2A, IRF9, CYB5D2, SUPV3L1, ZNF287, RRP12, ACP6, TMEM131, ARL8B, CERK, MTF1, NEK5, FLVCR2, CSF3, ABHD17A

Column: pcbi.1010761.s009.xlsx-Fib_GEMs-V1429
Genes (18): NUMA1, TRAPPC8, CDKN2A, ACAP3, SMAD9, USP28, CLN3, TMEM88, PPP1R21, RNGTT, RBKS, MBOAT7, WDR6, NAALADL1, PSPC1, PPM1L, MLYCD, KCNG1

Column: pcbi.1010761.s009.xlsx-Fib_GEMs-V1430
Genes (16): RNF169, GPALPP1, POLD4, TULP4, GNAO1, PXK, USP32, ORMDL3, MTERF2, MCPH1, COLEC12, ADAMTS1, KCNE1, FCHSD1, RNF39, ZC3H10

Column: pcbi.1010761.s009.xlsx-Fib_GEMs-V1431
Genes (15): MGST1, PPM1M, ANTXR2, GZMA, DBF4, MLXIP, ZSWIM1, RNF220, HELZ, STRADB, WDFY3, BTN3A3, LYG2, ZNF526, MOAP1

Column: pcbi.1010761.s009.xlsx-Fib_GEMs-V1432
Genes (16): ABHD13, SLC24A1, TTC33, CIC, ARHGEF3, MAU2, ACYP2, DLG4, ZNF74, CCDC136, NPAT, RBM10, CGRRF1, RNASEK, AGR2, ZNF316

Column: pcbi.1010761.s009.xlsx-Fib_GEMs-V1433
Genes (18): RASGRP1, CARS2, FKBP15, PEX39, ZNF675, ZNF836, SOS2, FAM43A, TOGARAM1, GRAMD4, HCFC1, H4C16, TAF6L, VPS50, NPL, DOCK11, RASSF2, IL32

Column: pcbi.1010761.s009.xlsx-Fib_GEMs-V1434
Genes (18): CES2, ALKBH6, TTLL3, HMGCS1, TOPORS, HMOX1, HIRA, ZNF407, SNX13, KIDINS220, RBM10, ATM, SNX27, CLIC5, POLR3A, KCNJ2, MED29, NSG1

Column: pcbi.1010761.s009.xlsx-Fib_GEMs-V1435
Genes (17): COL1A2, MMP23B, MMP17, PDE4A, RFNG, PSCA, FKBP15, SELENOP, PLPP5, TLR2, SCAF8, STX17, WDR48, TOGARAM1, LAMA3, PRR12, CPSF2

Column: pcbi.1010761.s009.xlsx-Fib_GEMs-V1436
Genes (17): SPP1, NLK, RETREG3, CDK11A, TK1, NPEPL1, GADD45B, MOAP1, PAQR6, TBC1D9, TENT2, CIC, ERGIC1, POC5, DICER1, SPRTN, SLC43A1

Column: pcbi.1010761.s009.xlsx-Fib_GEMs-V1437
Genes (16): ZNF414, FBXO11, FCRLA, TRAPPC11, ABR, SLC33A1, IRF4, NDRG2, KDM1B, RFNG, SPATA20, YPEL4, BAG3, USP28, ATXN2L, RANBP10

Column: pcbi.1010761.s009.xlsx-Fib_GEMs-V1438
Genes (18): ZNF318, PLCG2, ZRANB1, CPSF7, DHX38, MED15, GSR, FHIP1B, TASOR2, RNF138, ZBTB39, SLC18B1, TSHZ1, HINFP, ASS1, TRIP12, GMEB1, RAD51B

Column: pcbi.1010761.s009.xlsx-Fib_GEMs-V1439
Genes (17): HNRNPLL, KDM5C, LEAP2, PIP4P2, PCDH9, SYNC, SMAD5, ITIH5, C2orf76, RANBP9, RAB30, TRAF5, LRIF1, PILRA, SLC26A11, KDM6B, ANKZF1

Column: pcbi.1010761.s009.xlsx-Fib_GEMs-V1440
Genes (18): ABCA2, SLC23A2, C2CD3, MAPK8IP3, PDLIM5, ANKDD1A, GSPT2, SESN1, PRR5, DUSP23, MRI1, SENP5, UVRAG, LPAR6, MFAP2, ZNF487, CGAS, FCF1

Column: pcbi.1010761.s009.xlsx-Fib_GEMs-V1441
Genes (18): RNF157, AK9, TSPAN13, TRIM39, KPNA6, CBL, EDEM3, TUBE1, RASA3, LCORL, FCGBP, MBTD1, PANK4, APOBEC3G, LZTR1, ATP10A, RPL23A, MYD88

Column: pcbi.1010761.s009.xlsx-Fib_GEMs-V1442
Genes (16): GNB5, SS18L1, TOR1AIP1, TPRN, RIMKLB, ZNF222, ATP7A, USP28, KIAA0232, XPO1, HYPK, CCDC32, ZNF468, ANKRD17, RUFY1, PRKD3

Column: pcbi.1010761.s009.xlsx-Fib_GEMs-V1443
Genes (14): OASL, INPP5A, ATP6V1E2, FAM13B, MPP1, PAQR7, DBT, STAT6, ZNF773, ZNF799, MEX3C, FDXACB1, WDR11, AKAP8L

Column: pcbi.1010761.s009.xlsx-Fib_GEMs-V1444
Genes (16): SLC38A7, SPIN2B, DCAF8, WDR7, SEC24A, DCTN4, ANKAR, TCP11L2, GM2A, MAP9, DGKQ, PRR4, UVSSA, TTC21A, ZNF773, ATM

Column: pcbi.1010761.s009.xlsx-Fib_GEMs-V1445
Genes (16): BRF1, HSH2D, SLC36A4, ZNF761, HUWE1, RESF1, SWAP70, TMEM144, ENDOV, CYRIA, VPS13D, FBXO9, NUP50, R3HDM1, USP12, VPS9D1

Column: pcbi.1010761.s009.xlsx-Fib_GEMs-V1446
Genes (17): DPEP2, SLC25A45, HHEX, TADA2B, STMN3, ZBTB11, SORL1, TXNIP, ZC3H7A, USP21, MMP13, SYS1, GSDMB, MMP17, KLHL12, RAB3D, METTL8

Column: pcbi.1010761.s009.xlsx-Fib_GEMs-V1447
Genes (18): TDP1, POFUT2, IP6K1, KLHL8, PIGM, ADPRH, MIDN, NEIL2, GATD3, RFWD3, ABCB4, BLOC1S3, CPQ, TNFSF15, DCAKD, SCYL2, CDHR3, DPYSL2

Column: pcbi.1010761.s009.xlsx-Fib_GEMs-V1448
Genes (16): RB1, VAMP1, XPO6, DMTF1, IPMK, POLI, KANSL3, ZFX, KANK3, RDH11, SETD5, TNFRSF1B, JAG1, SYT11, PHACTR4, ADAM19

Column: pcbi.1010761.s009.xlsx-Fib_GEMs-V1449
Genes (19): ATP1B1, PRPS1, CD248, CAMK4, TTC21B, TUT7, GAK, SLC11A1, NFAT5, DENND5A, ATP2A3, GPATCH1, TLE1, HAVCR2, SFXN3, BRD9, SGSM1, KIAA1143, ATG13

Column: pcbi.1010761.s009.xlsx-Fib_GEMs-V1450
Genes (17): TRAF6, BOD1L1, SERPINB9, AXIN1, OGG1, FAM91A1, CAMK4, KDM5C, CNNM3, RPS6KA4, ZNRF2, PRAM1, ZKSCAN8, MAP1B, DHX37, ARPIN, WWP2

Column: pcbi.1010761.s009.xlsx-Fib_GEMs-V1451
Genes (18): VPS13A, BST1, FHIT, ME2, AMDHD2, ZNF26, SLX1A, ATF7IP2, LDLRAD4, PPP1R3E, C2orf42, P2RY11, ACOT4, REL, ZNF821, WWC3, TMED8, CPT1A

Column: pcbi.1010761.s009.xlsx-Fib_GEMs-V1452
Genes (17): GALNT11, RNF6, ZNF440, PAFAH2, CEPT1, KIF22, HHAT, FBRS, SCRN2, ZNF354B, ITGA4, CWC22, DNAJC27, B3GNT2, DIPK2A, ZNF136, APOOL

Column: pcbi.1010761.s009.xlsx-Fib_GEMs-V1453
Genes (17): TET2, DICER1, ZNF562, TCF7, OSBPL11, AP2B1, KLHL18, ZNF830, TDRD3, PDZK1IP1, MIGA1, AQP3, ALDH5A1, ZNF302, AREL1, LEF1, YJU2B

Column: pcbi.1010761.s009.xlsx-Fib_GEMs-V1454
Genes (18): SFSWAP, TTL, DGLUCY, AK5, CXorf38, MDM2, FNIP2, RHBDD1, SRBD1, SLAMF7, GSPT2, ZNF316, SMYD4, ZNF200, GMIP, STAT4, TDRD3, VPS18

Column: pcbi.1010761.s009.xlsx-Fib_GEMs-V1455
Genes (18): NBPF19, SLC26A2, GNL3L, PITPNC1, DIS3L2, ZNF514, ATG16L1, CHD3, VPS50, BCO2, CDK17, RHBDF2, AKAP8L, PIK3CA, BRSK1, ATXN1L, SIRPA, COL5A1

Column: pcbi.1010761.s009.xlsx-Fib_GEMs-V1456
Genes (15): TLE1, PRDM8, MOB1B, PRPF39, RENBP, PLCG1, SENP5, BEX4, SIN3B, GATAD1, TAB3, ADRB2, PLXNA3, DDX10, KYNU
